Paper: PMC12330306
Gene lists read by software from the paper's tables and supplementary files (Rummagene). Names were converted to human gene symbols, whatever the organism studied; row order is not kept.

Column: v1.xml-Table_4-Unnamed_0
Genes (5): C3, C4A, C5, C6, C7
